Paper: PMC6930227
Source: Rummagene, which extracts columns of genes from supplementary tables. Genes are given as human symbols even where the study used another organism, and not in the table's order.

Column: 41598_2019_56235_MOESM4_ESM.xlsx-all-id
Caption: the PAM of both subgroups and the whole transcriptome (n = 19,085 genes) identified **3**  Supplementary Dataset 3
Genes (307): ADAMTS1 ADAMTS4 ADAMTSL4 ADGRE2 AKNAD1 ALDH1A2 ANKRD37 APOLD1 AREG ARHGAP30 ARID5A ARID5B ARL4C ASCL1 ATF3 ATMIN AVIL BCL2A1 BEST1 BHLHA15 BIRC3 BMP2 BTG1 BTG2 C11orf96 C5AR1 C5orf34 CCDC138 CCDC144A CCL2 CCL22 CCL3 CCL4L1 CCN1 CCNL1 CCR4 CD37 CD44 CD5 CD52 CD69 CD80 CD83 CDC6 CELF2 CENPN CH25H CHEK1 CHST11 CLEC7A COL6A3 COX7B CPE CPEB4 CSH2 CST7 CXCR4 CYP11A1 CYP3A43 CYREN CYTIP DBH DCP1B DCTPP1 DDT DDX19A DGKA DIS3L DNAJC22 DOCK11 DTX1 DTX4 DUSP1 DUSP10 DUSP16 DUSP5 DUSP8 EEIG1 EGR1 EGR2 EGR3 EMILIN2 EMP1 EVI2A EXTL3 FABP4 FABP5 FAM163B FAM229B FCAR FCGR2A FCGR2C FIGNL1 FILIP1 FILIP1L FMNL1 FOS FOSB FOSL2 FST GAB2 GBP1 GCSH GDF15 GEM GJA1 GNA13 GNA15 GPCPD1 GPR132 GPR183 GPRIN3 GPSM3 GSTM3 GSTT2 HAVCR2 HBEGF HCLS1 HELLS HEXIM2 HEY1 HK2 IER2 IFI30 IFRD1 IGFBP1 IL10 IL1B IL1RAPL2 IL1RN IL21R IL2RA IL2RG IMMP1L IPO4 ITGAX ITK ITPRIP JUN JUNB JUND KCNMA1 KLF4 KLF6 LAPTM5 LCP1 LDLR LHFPL2 LIN9 LPL LRTM2 LSMEM1 LY75 MAFF MCL1 MCM2 MCM3 MCM4 MCM7 MEST MGAM MIEF1 MMP19 MNDA MRPL48 MRPS12 MXD1 MYC MYO1F NABP1 NAT8 NCF2 NDUFA12 NDUFAF4 NEDD9 NFKBID NR2C2AP NR4A1 NR4A2 NR4A3 ODC1 P2RY2 PAK1IP1 PAPPA2 PARS2 PDK4 PDLIM3 PGLYRP2 PHLDA1 PIGH PIK3IP1 PIK3R5 PITPNC1 PKM PLA2G7 PLAUR PLEK PLK3 PLXNC1 POLE2 PPIF PPP1R15A PPP1R3B PRDM1 PREX1 PSMG1 PTGER2 PTGER4 PTGS2 RAB35 RAPGEF1 RASD1 RASGRP4 RASSF2 RBM43 RCAN1 REL RFC2 RGS1 RGS18 RGS2 RND3 RNF122 RPL18A RRS1 RTN4IP1 RTP3 S100A12 S100A8 S100A9 SAMSN1 SEMA4A SERP2 SERPINE1 SIK1 SIRPB2 SLA SLC16A14 SLC16A3 SLC20A1 SLC24A5 SLC25A25 SLC29A4 SLC2A3 SLC6A6 SNRK SNRPB SOCS3 SPAG5 SPTBN2 SRF SRGN STAT4 STK17B STX11 SYTL3 TAGAP TCIM THBS1 THEMIS2 TIMCC TIMELESS TLE2 TLE3 TMCC3 TMEM177 TMEM71 TMEM88 TMEM92 TMOD1 TNF TNFAIP3 TNFSF8 TREM1 TREM2 TRIB1 TRIM21 TSC22D2 TUBB TUBG1 TUBG2 TUBGCP5 TXNDC17 UBASH3B UBE2T UIMC1 UPP2 VDAC1 VNN2 VPS37B WDFY4 WEE1 WIPF1 XYLT1 ZC3H12A ZFAND5 ZFP36 ZNF16 ZNF202 ZNF319 ZNF32 ZNF442 ZNF485 ZNF564 ZNF674 ZNF780A ZSCAN22

Column: 41598_2019_56235_MOESM4_ESM.xlsx-NASH_HIGH-MMP9-id
Caption: the PAM of both subgroups and the whole transcriptome (n = 19,085 genes) identified **3**  Supplementary Dataset 3
Genes (216): ADAMTS1 ADAMTS4 ADAMTSL4 ADGRE2 AKNAD1 ALDH1A2 ANKRD37 APOLD1 AREG ARHGAP30 ARID5A ARID5B ARL4C ASCL1 ATF3 BCL2A1 BEST1 BIRC3 BMP2 BTG1 BTG2 C11orf96 C5AR1 CCDC144A CCL2 CCL22 CCL3 CCL4L1 CCN1 CCNL1 CCR4 CD37 CD44 CD5 CD52 CD69 CD80 CD83 CELF2 CH25H CHST11 CLEC7A COL6A3 CPEB4 CSH2 CST7 CXCR4 CYP3A43 CYTIP DBH DGKA DOCK11 DUSP1 DUSP10 DUSP16 DUSP5 DUSP8 EEIG1 EGR1 EGR2 EGR3 EMILIN2 EMP1 EVI2A FABP4 FABP5 FCAR FCGR2A FCGR2C FILIP1 FILIP1L FMNL1 FOS FOSB FOSL2 FST GAB2 GBP1 GDF15 GEM GJA1 GNA13 GNA15 GPCPD1 GPR132 GPR183 GPRIN3 GPSM3 HAVCR2 HBEGF HCLS1 HEY1 HK2 IER2 IFI30 IFRD1 IGFBP1 IL10 IL1B IL1RN IL21R IL2RA IL2RG ITGAX ITK ITPRIP JUN JUNB JUND KCNMA1 KLF4 KLF6 LAPTM5 LCP1 LDLR LHFPL2 LPL LRTM2 LSMEM1 LY75 MAFF MCL1 MGAM MMP19 MNDA MXD1 MYC MYO1F NABP1 NCF2 NEDD9 NFKBID NR4A1 NR4A2 NR4A3 PAPPA2 PDK4 PDLIM3 PHLDA1 PIK3IP1 PIK3R5 PITPNC1 PKM PLA2G7 PLAUR PLEK PLK3 PLXNC1 PPP1R15A PRDM1 PREX1 PTGER2 PTGER4 PTGS2 RAPGEF1 RASD1 RASGRP4 RASSF2 RCAN1 REL RGS1 RGS18 RGS2 RND3 RNF122 S100A12 S100A8 S100A9 SAMSN1 SEMA4A SERPINE1 SIK1 SIRPB2 SLA SLC16A3 SLC20A1 SLC24A5 SLC25A25 SLC2A3 SLC6A6 SNRK SOCS3 SRF SRGN STAT4 STK17B STX11 SYTL3 TAGAP TCIM THBS1 THEMIS2 TLE3 TMCC3 TMEM71 TMEM88 TMEM92 TMOD1 TNF TNFAIP3 TNFSF8 TREM1 TREM2 TRIB1 TSC22D2 UBASH3B UPP2 VNN2 VPS37B WDFY4 WEE1 WIPF1 XYLT1 ZC3H12A ZFAND5 ZFP36

Column: 41598_2019_56235_MOESM4_ESM.xlsx-NASH_LOW-MMP9-id
Caption: the PAM of both subgroups and the whole transcriptome (n = 19,085 genes) identified **3**  Supplementary Dataset 3
Genes (91): ATMIN AVIL BHLHA15 C5orf34 CCDC138 CDC6 CENPN CHEK1 COX7B CPE CYP11A1 CYREN DCP1B DCTPP1 DDT DDX19A DIS3L DNAJC22 DTX1 DTX4 EXTL3 FAM163B FAM229B FIGNL1 GCSH GSTM3 GSTT2 HELLS HEXIM2 IL1RAPL2 IMMP1L IPO4 LIN9 MCM2 MCM3 MCM4 MCM7 MEST MIEF1 MRPL48 MRPS12 NAT8 NDUFA12 NDUFAF4 NR2C2AP ODC1 P2RY2 PAK1IP1 PARS2 PGLYRP2 PIGH POLE2 PPIF PPP1R3B PSMG1 RAB35 RBM43 RFC2 RPL18A RRS1 RTN4IP1 RTP3 SERP2 SLC16A14 SLC29A4 SNRPB SPAG5 SPTBN2 TIMCC TIMELESS TLE2 TMEM177 TRIM21 TUBB TUBG1 TUBG2 TUBGCP5 TXNDC17 UBE2T UIMC1 VDAC1 ZNF16 ZNF202 ZNF319 ZNF32 ZNF442 ZNF485 ZNF564 ZNF674 ZNF780A ZSCAN22

Column: 41598_2019_56235_MOESM5_ESM.xlsx-ECM_interactor-PROBE
Caption: in NASH patients with high MMP9 expression levels significantly identified ECMR pathways (NES = +2.1**4**)  Supplementary Dataset 4
Genes (41): CD36 CD44 COL11A1 COL1A1 COL1A2 COL3A1 COL4A1 COL4A2 COL4A4 COL4A6 COL5A1 COL5A3 COL6A1 COL6A2 COL6A3 COL6A6 COMP GP1BA HSPG2 IBSP ITGA10 ITGA2B ITGA4 ITGA5 ITGA7 ITGA8 ITGA9 ITGAV ITGB3 LAMA2 LAMA3 LAMB1 LAMB4 LAMC3 RELN SDC3 SDC4 SPP1 THBS1 THBS2 TNC

Column: 41598_2019_56235_MOESM5_ESM.xlsx-ECM_interactor-GENE_SYMBOL
Caption: in NASH patients with high MMP9 expression levels significantly identified ECMR pathways (NES = +2.1**4**)  Supplementary Dataset 4
Genes (40): CD36 CD44 COL11A1 COL1A1 COL1A2 COL3A1 COL4A1 COL4A2 COL4A4 COL4A6 COL5A1 COL5A3 COL6A1 COL6A2 COL6A3 COMP GP1BA HSPG2 IBSP ITGA10 ITGA2B ITGA4 ITGA5 ITGA7 ITGA8 ITGA9 ITGAV ITGB3 LAMA2 LAMA3 LAMB1 LAMB4 LAMC3 RELN SDC3 SDC4 SPP1 THBS1 THBS2 TNC

Column: 41598_2019_56235_MOESM5_ESM.xlsx-chemokine-PROBE
Caption: in NASH patients with high MMP9 expression levels significantly identified ECMR pathways (NES = +2.1**4**)  Supplementary Dataset 4
Genes (33): CCL17 CCL19 CCL2 CCL20 CCL21 CCL22 CCL3 CCL3L1 CCL4 CCL5 CCL7 CCR4 CCR5 CCR7 CCR8 CX3CL1 CXCL1 CXCL11 CXCL13 CXCL16 CXCL2 CXCL3 CXCL5 CXCL8 CXCR1 CXCR2 CXCR3 CXCR4 CXCR5 PF4 PPBP XCL1 XCR1

Column: 41598_2019_56235_MOESM5_ESM.xlsx-chemokine-GENE_SYMBOL
Caption: in NASH patients with high MMP9 expression levels significantly identified ECMR pathways (NES = +2.1**4**)  Supplementary Dataset 4
Genes (30): CCL17 CCL19 CCL2 CCL20 CCL21 CCL22 CCL3 CCL3L1 CCL4 CCL5 CCL7 CCR4 CCR5 CCR7 CCR8 CX3CL1 CXCL1 CXCL11 CXCL13 CXCL16 CXCL2 CXCL3 CXCL5 CXCL8 CXCR3 CXCR4 PF4 PPBP XCL1 XCR1

Column: 41598_2019_56235_MOESM3_ESM.xlsx-58annotedmev-id
Caption: with 150 genes and two groups of patients from the learning datasets (37 + 4**2**)  Supplementary Dataset 2
Genes (57): AASS ANXA5 ASF1B BRCA2 CCL18 CCL20 CDC45 CDC6 CENPK CHI3L1 CHST9 COL4A1 CYP2C19 DEFA3 DTL DTNA FABP4 FAM111B FANCD2 FBLN5 FBN1 FNDC1 FPR3 GDF15 GINS1 GINS2 GNMT GPC4 GPNMB GPX7 H2BC14 H3C11 H3C2 HELLS ITGA6 KDELR3 KPNA2 LOXL2 LPL LTF MCM5 MCM6 MMP9 MPO OAT PLA2G7 PLP2 PODN PRC1 RNASE1 RNASE2 SACK1G SPP1 THBS2 TREM2 TYMS WDR76

Column: 41598_2019_56235_MOESM2_ESM.xlsx-all-gene
Caption: The PAM (Fig. 2A) identified **1**  Supplementary Dataset 1
Genes (1486): AASS ABAT ABCA2 ABCA6 ABCA7 ABCB11 ABCC1 ABCC5 ABCC6 ABCE1 ABCG5 ABHD1 ABHD4 ABR ABT1 ACAA1 ACADSB ACE2 ACER3 ACKR3 ACLY ACMSD ACOT12 ACP5 ACSL4 ACTR2 ADAMTS2 ADAMTSL2 ADAMTSL3 ADCY10 ADCY4 ADCY7 ADGRL1 ADGRL3 ADO ADRA1A ADSS1 AEBP1 AEN AGXT2 AHCY AKR1A1 AKR1B10 AKR1C8 ALDH3A1 ALDH6A1 ALDOA ALG14 ALKBH2 ALKBH3 ALOX5 ALPK2 ALPL ALS2 AMDHD1 AMOTL1 ANGPTL3 ANKRD18A ANKRD29 ANKRD44 ANKRD52 ANKS1B ANO10 ANP32E ANXA10 ANXA2 ANXA4 ANXA5 AOX1 AP1B1 AP1G2 AP4S1 APAF1 APOBEC3D APOF APOL3 APOL6 APOM ARHGAP21 ARHGAP26 ARHGEF15 ARHGEF6 ARHGEF7 ARL14EP ARL3 ARMC10 ARPC5 ARRDC4 ASF1B ASNSD1 ASPM ASS1 ASXL3 ATF6 ATP2A3 ATP5F1C ATP5MJ ATP5PB ATP6V0D1 ATP8B4 ATP9A ATPAF1 ATPSCKMT ATXN7 AURKA AZGP1 AZIN1 BAG1 BAIAP2L1 BAMBI BBOF1 BCAT1 BCL10 BCL2 BHLHA15 BICD1 BLMH BLNK BLOC1S4 BMAL1 BMP2 BRCA1 BRCA2 BRIX1 BSG BTF3 BTF3L4 BTRC BUB1B BUB3 BYSL BZW2 C12orf57 C18orf21 C18orf32 C1GALT1 C1R C1RL C20orf96 C21orf91 C4BPA C5 C6 C8A C8B C9 CA12 CABIN1 CABLES2 CACHD1 CADM2 CALCOCO1 CAMK1D CAMLG CAMSAP1 CAPG CASK CASP2 CAT CBLC CBS CBX3 CCDC17 CCDC82 CCL22 CCNB3 CCND1 CCND2 CCNF CCNY CCR7 CCT2 CCT4 CD14 CD151 CD2 CD24 CD302 CD36 CD37 CD46 CD74 CD82 CD83 CDC26 CDC45 CDC6 CDC7 CDH23 CDH5 CDHR2 CDK5RAP2 CDK7 CDKN1A CDKN2AIP CDNF CDO1 CDS2 CEACAM20 CEBPZ CECR2 CENPK CENPN CENPU CENPV CENPW CEP57 CEP72 CES1 CES3 CFAP221 CFAP68 CFHR4 CFHR5 CFL1 CFL2 CFTR CGRRF1 CHAC1 CHAF1A CHAF1B CHCHD1 CHCHD2 CHCHD7 CHD3 CHEK1 CHI3L1 CHL1 CHST11 CILP CINP CIT CITED4 CKAP2L CKS2 CLC CLDN11 CLDN12 CLEC1B CLEC4G CLEC4M CLIC1 CLN5 CLP1 CLPX CLSPN CLSTN1 CMIP CMYA5 CNBP CNGA1 CNOT7 CNPY3 CNST CNTN1 CNTN3 COA6 COL14A1 COL1A1 COL1A2 COL27A1 COL3A1 COL4A1 COL4A2 COL4A5 COL5A1 COL6A2 COLQ COMMD3 COMMD6 COPRS COPS4 COQ2 CORO1A COX16 COX7B COX7C CP CPA3 CPAP CPD CPEB3 CPED1 CPN1 CRADD CRK CSAD CSF1R CSF2RA CSPG4 CSRNP3 CSTB CSTF1 CTNNA3 CTNND2 CTSD CTTNBP2 CUL4B CWC15 CWF19L1 CXCL10 CXCL13 CYP1A1 CYP20A1 CYP2C19 CYP39A1 CYP3A43 CYP4F22 CYP7A1 CYP7B1 CYTIP D2HGDH DAPK2 DARS1 DCAF13 DCAF5 DCDC2 DCST2 DCT DCTN2 DCTN6 DCUN1D4 DCUN1D5 DDIAS DDX19B DDX28 DEF6 DENND2D DERL3 DGAT2 DGKA DHRS13 DIP2A DIP2C DIPK2A DIRAS3 DIS3 DIXDC1 DMRTA1 DMTN DNAH1 DNAH5 DNAJA2 DNAJC12 DNAJC19 DNAJC25 DNALI1 DNASE1L3 DNMT1 DNTTIP2 DOCK10 DOCK2 DOCK5 DOCK8 DOCK9 DOK6 DONSON DPH3 DPYSL2 DRG2 DTL DTNA DUSP8 DYNC1H1 DYNLT1 DZIP1 E2F1 E2F3 ECE1 ECHDC2 ECM2 ECT2 EEF1B2 EEF1E1 EEIG1 EFNA1 EFNB2 EGFLAM EGFR EGLN1 EIF1AD EIF2A EIF2B2 EIF3A EIF3E EIF3F EIF3H EIF3J EIF3L EIF3M EIF4A1 EIF4A3 EIF4G2 EIF4G3 EIF5 EIF5A2 EIF5AL1 ELMO2 ELMOD3 ELOA ELOVL5 ELP1 EMILIN2 EMP2 ENG ENGASE ENO3 ENPP1 ENY2 EPB41L4A EPB41L5 EPHA3 EPOR ERH ETAA1 EVA1A EXO1 EXOC3L2 EXOC4 EXOC8 EXOSC1 EXOSC4 EZH2 F10 F11 F2 FAABTP FAAH2 FABP4 FABP5 FADS1 FADS2 FAF2 FAM111B FAM114A2 FAM168B FAM169A FAM171A1 FAM193A FAM193B FAM89A FAM9B FANCA FANCB FANCD2 FANCG FANCI FAP FAS FAT1 FBXL3 FBXO2 FBXO33 FBXO4 FBXO5 FCAMR FCGR2C FCMR FCN2 FEN1 FERMT3 FGA FGB FGD3 FGFR2 FGG FGGY FGL1 FGR FHIP1A FHIP1B FKBP7 FKBP8 FLII FLT4 FLVCR2 FMNL1 FMNL3 FMO1 FMO5 FNDC5 FNIP2 FOCAD FOXM1 FRRS1 FRY FSTL3 FUNDC2 FXYD5 FXYD6 G6PD GABPA GABRE GADD45A GALNT18 GARNL3 GAS6 GBF1 GCAT GCDH GCH1 GCKR GDPD5 GGT5 GINS1 GINS2 GINS3 GINS4 GLIS2 GLRX5 GLUD2 GMCL1 GNA12 GNAS GNB1 GNG7 GNL2 GNMT GNPNAT1 GOLM1 GOT1 GPD1 GPHRA GPHRB GPN1 GPN3 GPR132 GPR52 GPR88 GPSM3 GRAMD1A GRAMD2B GRIA3 GRID1 GRK2 GRM8 GRPEL1 GRTP1 GSDMB GSDME GSPT2 GSTO1 GSTO2 GTF2B GTF2H1 GTF2IRD2B GTF3C6 GTPBP10 GTPBP2 GUCY1A1 GUSB GXYLT1 GXYLT2 H1-5 H1-6 H3-3B H3-5 H3C15 H3C2 HAGH HAL HAUS2 HAX1 HDAC1 HDAC10 HDAC6 HECTD4 HELLS HEMK1 HEPACAM HERC2 HERC5 HGSNAT HHAT HIGD1A HMCN1 HMGCS1 HMGN4 HNRNPF HNRNPH2 HOOK1 HPCA HPGD HPR HPRT1 HSD17B11 HSD17B2 HSF4 HSPG2 HYDIN IDNK IFI30 IFNAR1 IFT172 IFT46 IGF1 IGFBP2 IGSF9 IKBKB IKZF2 IL18R1 IL1RAP IL2RG IL32 IL4I1 ILDR2 ILK IMP3 INF2 ING1 INHBE INPP4A INPP5B INPP5D INTS3 IP6K3 IPO5 IRAG2 ISM1 ITCH ITFG2 ITGA9 ITGAM ITGAV ITGAX ITGB2 ITGBL1 ITIH3 ITIH4 ITPK1 ITPKB JAML JAZF1 JTB KAT2A KCNAB2 KCND3 KCNK3 KCTD1 KCTD14 KCTD15 KDR KGD4 KIAA1143 KIF21A KIF9 KLF8 KLHDC2 KLHL11 KLHL29 KLHL42 KLHL6 KNL1 KNTC1 KPNA2 KRCC1 KRT18 KRT8 KRTCAP3 KSR1 L3MBTL3 LAMA3 LAMA5 LAMB2 LAMC3 LAMP1 LAMP3 LAMTOR5 LARP1B LARP4 LBR LCMT2 LCP1 LDB1 LEF1 LENG8 LEPR LGALS1 LGALS3 LGALS3BP LGALS9B LGR4 LGSN LIG1 LIMCH1 LIMK1 LITAF LMNB1 LMTK2 LNX2 LPA LPL LRG1 LRP6 LRRC31 LRRC37A2 LRRC8C LRRK1 LRSAM1 LSM1 LSM6 LTBP1 LTBP2 LYAR LYRM7 LYSET LZTFL1 LZTR1 MACROH2A1 MACROH2A2 MAD2L1BP MADD MAGED2 MAMDC4 MAML2 MAN2A2 MAOA MAP10 MAP2K1 MAP3K6 MAP4 MAPK8IP3 MASP2 MAST2 MAST4 MAT1A MB MBNL3 MCC MCEE MCM10 MCM2 MCM3 MCM4 MCM5 MCM6 MCM7 MCOLN1 MCOLN3 MCTP2 MDFIC ME1 MEAF6 MED4 MED9 MELK MEP1B MET METTL5 MFAP3L MFSD6 MIA2 MICAL1 MKNK1 MKX MLF1 MLLT3 MMADHC MMP14 MMP19 MMP9 MMS22L MMUT MND1 MOCS1 MORC4 MORN2 MOSPD1 MOXD1 MPC2 MPV17L2 MRAS MRC2 MRPL1 MRPL13 MRPL15 MRPL16 MRPL19 MRPL21 MRPL22 MRPL24 MRPL3 MRPL40 MRPL46 MRPL47 MRPL48 MRPL9 MRPS12 MRPS23 MRPS27 MRPS31 MRPS33 MRPS35 MRPS5 MRTFA MSANTD3 MSN MTFMT MTMR4 MTOR MTR MTRR MVD MYL12B MYNN MYO1B MYO1C MYO1E MYO1F MYO5A MYO7A MYO7B MYO9B MZT2A N4BP2 NAA15 NAA20 NAA40 NACA NACA2 NALCN NAMPT NAPEPLD NAV1 NAV3 NBEAL2 NBPF9 NCAM2 NCAPD2 NCF2 NDFIP2 NDUFB4 NDUFB6 NDUFS5 NEBL NECTIN3 NEIL1 NFATC2IP NFKBID NFU1 NGDN NIBAN2 NIFK NIN NIP7 NIPAL1 NISCH NKAPD1 NKRF NMT2 NOC3L NOD1 NOD2 NOL9 NPEPL1 NPL NPNT NPTX2 NR1I3 NRG3 NSD2 NSMCE1 NT5C3B NT5E NUBP1 NUBPL NUDCD2 NUDT21 NUDT9 NUMA1 NUP54 NUP93 NUSAP1 ODC1 OIP5 OIT3 OLFM2 OLR1 OPHN1 OPRPN OPTN OR5M10 OR6N2 OR8H3 ORC1 OSBPL2 OXSM OXT P4HA1 PABPC3 PACC1 PACS1 PACSIN3 PAIP1 PAIP2B PAN2 PAQR5 PAQR7 PARD3B PARP6 PARVG PASK PBDC1 PBX1 PC PCDH20 PCGF5 PCLAF PCLO PCNA PCOLCE2 PCSK5 PCSK6 PDE11A PDE2A PDE7A PDGFRB PDIA5 PDLIM5 PDZD2 PEG10 PEPD PERP PEX2 PFDN4 PFKL PGBD4 PGGHG PGM2L1 PGP PGS1 PHAX PHC1 PHF10 PHF8 PHLPP2 PIGH PIGV PIGW PIK3IP1 PILRA PIP5K1C PITPNC1 PKD1L2 PKM PKP4 PLA2G4C PLAAT3 PLAU PLCB2 PLCG1 PLD2 PLEKHA4 PLEKHA7 PLGLB2 PLGRKT PLIN1 PLK4 PLP2 PLPP4 PLSCR4 PLXNC1 PLXND1 PML PMPCB PNPLA3 POFUT2 POLA2 POLM POLQ POLR1C POLR1F POLR2C POLR2H POLR2K PON3 PPARA PPFIBP1 PPIF PPM1K PPP1R8 PPP1R9A PPP1R9B PPP2R5C PPP2R5E PPP4R3A PRAMEF10 PRAMEF13 PRAMEF17 PRAMEF22 PRDM1 PREX1 PRICKLE1 PRKAA2 PRKAG1 PRKCD PRKCE PRKCH PRKX PRMT5 PROS1 PRPSAP1 PSAP PSMC6 PSMD12 PSMG1 PTGER4 PTGES3 PTGS1 PTPN9 PTPRM PUM1 PYGB QRICH2 RAB4A RABGAP1L RAC2 RAD51AP1 RAD54L RALGAPB RALGPS1 RAMAC RAMP1 RAP2A RAPGEF2 RAPGEFL1 RAPH1 RARRES1 RARS1 RASAL2 RASEF RASGRP3 RASL10B RASSF4 RAVER2 RBBP8 RBCK1 RBM19 RBM22 RBM3 RBM34 RBM7 RBMS1 RBMX2 RCAN3 RCC2 RCHY1 RDH10 RDH12 RDH16 RECK RFPL1 RFX5 RHBDF2 RHOBTB3 RILPL1 RIN3 RNF125 RNF126 RNF139 RNF207 RNF6 ROBO1 ROS1 RP1 RPF1 RPF2 RPL10A RPL11 RPL12 RPL14 RPL17 RPL18A RPL21 RPL22 RPL23A RPL26 RPL28 RPL3 RPL30 RPL31 RPL35 RPL36 RPL36A RPL36AL RPL39 RPL6 RPL7A RPL7L1 RPL9 RPS11 RPS16 RPS17 RPS18 RPS23 RPS27 RPS3A RPS6 RPS6KA1 RPS6KL1 RPS7 RPS8 RRAGD RRS1 RSL1D1 RSL24D1 RSPO3 RSRP1 RTN1 RTRAF RUNX1 RUNX2 RWDD4 RXYLT1 RYK SAMD5 SATB2 SCAND3 SCCPDH SCHIP1 SCN2A SCN8A SCUBE1 SDHAF2 SEC14L3 SEC16B SEC31B SEC61A2 SEC62 SELENON SELP SEMA3F SEMA6A SENP2 SENP3 SERPINA1 SERPINA11 SERPINA3 SERPINA6 SERPINB1 SERPINC1 SERPING1 SESN3 SF3B6 SFXN2 SGCB SH2B3 SH3D19 SH3KBP1 SHANK3 SHBG SHC2 SHFL SHKBP1 SHPK SHTN1 SIRPB2 SIRT1 SIRT5 SKP1 SLAIN1 SLC12A4 SLC12A5 SLC12A6 SLC15A3 SLC16A1 SLC16A10 SLC16A4 SLC16A7 SLC19A1 SLC19A2 SLC23A1 SLC25A4 SLC30A10 SLC35D2 SLC37A2 SLC38A7 SLC39A7 SLC43A2 SLC51A SLC5A6 SLC6A16 SLC6A6 SLC7A2 SLC7A6 SLC7A8 SLCO4C1 SLFN13 SLIT2 SLITRK2 SLU7 SMARCA4 SMARCA5 SMARCAL1 SMIM15 SMIM19 SMOC1 SMPD2 SMPD3 SMPDL3A SNAI2 SNAP25 SNED1 SNRPC SNRPE SNUPN SNX29 SNX4 SOD1 SORL1 SOX9 SPA17 SPART SPATA31H1 SPATS2 SPDYE5 SPNS2 SPP1 SPTAN1 SPTBN1 SQLE SQOR SQSTM1 SRC SRD5A1 SRD5A2 SRGAP2 SRP14 SRRD SRRM2 SSBP3 ST3GAL1 ST3GAL6 ST6GALNAC2 ST6GALNAC6 STAB1 STAB2 STBD1 STEAP1 STIL STK10 STMN2 STX3 STX4 STX8 STXBP1 STYX SUCLG1 SUGP2 SUGT1 SULF2 SULT1A2 SULT2A1 SUMO2 SUMO4 SUN2 SUSD2 SVIL SYK SYP SYPL1 SYT7 TAF7 TAF9B TAGLN2 TANC2 TARBP1 TAX1BP3 TBC1D24 TBC1D3 TBC1D3B TBC1D3C TBC1D3F TBC1D3G TBC1D3H TBC1D7 TBC1D9 TBCEL TBPL1 TCAF2 TCF19 TCF7 TCIRG1 TDRD12 TEK TET2 TFAM TFAP4 TFPI TGFB1 THBS2 THBS3 THG1L THNSL1 THOC7 THRB THSD4 THSD7A THY1 TICRR TIE1 TIMM9 TIMP2 TIPRL TK1 TKT TLE2 TM2D2 TM4SF19 TM6SF1 TM6SF2 TMCO1 TMCO6 TMED3 TMED5 TMEM126A TMEM144 TMEM154 TMEM178A TMEM192 TMEM203 TMEM256 TMEM267 TMEM268 TMEM45B TMEM63A TMPO TMPRSS9 TMSB4X TMT1B TNFAIP2 TNFRSF10D TNFRSF21 TNIK TNK2 TNRC6A TNS1 TNS3 TOMM20 TOMM22 TOMM70 TOR1A TOR1AIP1 TP53I3 TPPP2 TPSAB1 TRAM2 TRAPPC4 TRAPPC9 TREM2 TRHDE TRIAP1 TRIB3 TRIM35 TRIM66 TRIP13 TRMT10A TRMT10C TRMT112 TRMT6 TRPC4 TRPC4AP TRPM4 TRPS1 TRPV1 TRPV2 TRPV4 TRUB2 TSLIG1 TSPAN3 TSPAN5 TSPAN7 TTC33 TTC7A TTC7B TTC9 TTF2 TTK TTYH3 TUBA1C TUBA3C TUBA4A TUBB3 TUBG1 TXLNG TXN TXNDC9 TXNL4A TXNRD3 TYMS TYW3 U2AF1L4 UBA2 UBD UBE2D2 UBE2E2 UBE2E3 UBE2N UBE2NL UBE2T UBP1 UBQLN1 UBXN7 UBXN8 UFC1 UGT2A3 UHRF1 UMPS UNC119 UNC5B UQCRH USP1 USP35 UTP14A VAMP1 VAPA VAV2 VCAN VIL1 VIM VPS13D VPS39 VPS52 VSTM2L WBP1L WDFY4 WDHD1 WDR12 WDR43 WDR7 WDR76 WDR89 WDR91 WIPF1 WIPI1 WNK1 WRNIP1 XRCC2 XRCC3 XRN2 XTBD1 YRDC YWHAH YY1AP1 ZBTB2 ZDHHC2 ZFAND1 ZFAND6 ZFP1 ZFP41 ZGRF1 ZIC1 ZKSCAN1 ZMAT3 ZMIZ1 ZMIZ2 ZNF185 ZNF22 ZNF274 ZNF347 ZNF354C ZNF367 ZNF385D ZNF416 ZNF440 ZNF442 ZNF468 ZNF470 ZNF480 ZNF547 ZNF597 ZNF622 ZNF639 ZNF646 ZNF69 ZNF692 ZNF704 ZNF726 ZNF770 ZNF830 ZNRF2 ZSWIM5 ZSWIM8 ZWINT ZYX ZZZ3

Column: 41598_2019_56235_MOESM2_ESM.xlsx-Control-gene
Caption: The PAM (Fig. 2A) identified **1**  Supplementary Dataset 1
Genes (181): ABCE1 ADO ALPL ANGPTL3 APOM ARMC10 ATP5PB BAIAP2L1 BHLHA15 BLOC1S4 BRIX1 BTF3L4 BUB3 BZW2 CBLC CCT4 CD46 CGRRF1 CHAC1 CIT CLN5 COMMD3 COPRS COX7B CPD CRK CSTF1 CXCL13 DARS1 DCTN6 DHRS13 DNAH5 DNALI1 DRG2 EIF3A EIF3J EIF4A3 EIF4G2 EIF5AL1 EMP2 EXOSC1 EXOSC4 FAM168B FAM171A1 FBXO33 FBXO4 FGB GOT1 GSTO1 GTF2B GTF2H1 GTF3C6 H3-3B H3-5 HAUS2 HDAC1 HIGD1A HNRNPH2 KCTD14 KLHL11 LBR LEPR LNX2 LYSET MED9 MLF1 MOSPD1 MRPL1 MRPL13 MRPL19 MRPL21 MRPL47 MRPS12 MRPS27 MTRR NAA15 NACA2 NAMPT NDUFS5 NIFK NIP7 NMT2 NOC3L NPTX2 OXSM PABPC3 PCDH20 PIGH PIGW PLEKHA4 PLGRKT PMPCB POLR1C POLR1F POLR2C POLR2H POLR2K PPP1R8 PPP2R5E PRKAG1 PRMT5 PSMG1 RAMP1 RBMX2 RDH12 RNF126 RP1 RPL10A RPL12 RPL14 RPL18A RPL22 RPL36 RPL6 RPL7L1 RPS16 RRS1 RSL1D1 RWDD4 RXYLT1 SERPINA6 SLC16A4 SLC16A7 SLC51A SLC5A6 SNAI2 SNRPC SNRPE SNX4 SSBP3 STBD1 STEAP1 SUCLG1 SULT1A2 SULT2A1 SUMO2 SYPL1 TAF9B TBPL1 TCAF2 TDRD12 TIMM9 TIPRL TLE2 TMCO1 TMED5 TMEM267 TMT1B TNFRSF10D TOMM22 TOR1A TRAPPC4 TRIB3 TRMT10C TRMT112 TRMT6 TSLIG1 TSPAN5 TUBA3C TUBA4A TUBB3 TXNDC9 UBA2 UBE2D2 UBE2E2 UBE2E3 UBE2NL UBXN8 UFC1 UMPS UTP14A WDR12 WDR43 XRN2 YRDC YY1AP1 ZNF274 ZNF347 ZNF442 ZNF480 ZNRF2

Column: 41598_2019_56235_MOESM2_ESM.xlsx-Healthy_Obese-gene
Caption: The PAM (Fig. 2A) identified **1**  Supplementary Dataset 1
Genes (12): ASXL3 BMAL1 CTNNA3 EGFLAM FRRS1 LGSN MAP2K1 MFAP3L NAPEPLD RHOBTB3 SCN2A SFXN2

Column: 41598_2019_56235_MOESM2_ESM.xlsx-NAFL-gene
Caption: The PAM (Fig. 2A) identified **1**  Supplementary Dataset 1
Genes (9): ARHGEF15 CLEC4G CSPG4 EPOR FHIP1B MIA2 NEIL1 OR5M10 OR6N2

Column: 41598_2019_56235_MOESM2_ESM.xlsx-NASH-gene
Caption: The PAM (Fig. 2A) identified **1**  Supplementary Dataset 1
Genes (141): ACE2 ACLY ACTR2 ADAMTS2 ADAMTSL2 AEBP1 AKR1B10 ALDOA ANKRD29 ANKRD44 ANXA4 ARPC5 ASF1B ASPM ATP9A BCAT1 BCL2 BMP2 BRCA2 CAPG CASK CCND2 CDC7 CENPK CENPU CFAP221 CFTR CHAF1A CHEK1 CILP CLDN11 COL14A1 COL1A1 COL1A2 COL4A1 COL5A1 CSF2RA DAPK2 DCDC2 DDIAS DEF6 DUSP8 DYNLT1 E2F3 ECT2 ELMO2 EMILIN2 EXO1 FABP4 FAM111B FANCI FAP FAS FAT1 FBXO2 FCAMR FEN1 FGR FMNL1 FMO1 FSTL3 GLIS2 GPR132 GXYLT2 H1-5 H3C2 HELLS ITGAV ITGBL1 JAML JAZF1 KCNAB2 KLHL29 KLHL42 LAMP3 LEF1 LGALS3 LMNB1 LTBP2 MACROH2A1 MCM6 MELK MMP9 MMS22L MND1 MOXD1 MRAS NAV3 NRG3 NUP93 NUSAP1 OLR1 PACC1 PACS1 PBX1 PCLAF PCNA PDE7A PGP PKM PLAU PLPP4 PLXNC1 PRICKLE1 PRKAA2 RAP2A RCAN3 RFX5 RTN1 RUNX1 SCUBE1 SLIT2 SMARCA4 SNAP25 SOX9 SPATS2 SPP1 SPTAN1 SPTBN1 STIL STMN2 SULF2 SUSD2 TAX1BP3 THBS2 THY1 TICRR TKT TM4SF19 TREM2 TRPV2 TYMS UBP1 UHRF1 VSTM2L WDHD1 XRCC3 ZMAT3 ZNF704 ZWINT ZYX
